Paper: PMC4538209
Source: Rummagene, which extracts columns of genes from supplementary tables. Genes are given as human symbols even where the study used another organism, and not in the table's order.

Column: ejhg2014252a.nxml--Gene
Caption: NS genes in 9 out of the 25 SRNS/FSGS patients in the discovery cohort (**Table 3**)  Clinical and genetic data of patients in the discovery cohort with disease-causing mutations in an SRNS/FSGS gene and patients with mutations in an SRNS/FSGS gene and COL4A3NPHS1NPHS2WT1INF2TRPC6NPHS1fNPHS2f
Genes (5): WT1 INF2 NPHS1 TRPC6 NPHS2
